Paper: PMC7372783
Gene lists read by software from the paper's tables and supplementary files (Rummagene). Names were converted to human gene symbols, whatever the organism studied; row order is not kept.

Column: 12957_2020_1953_MOESM1_ESM.docx-1-Gene_markers
Caption: previous study has reported that metabolic gene DCK was upregulated in the HCC tissues [**1**]  Additional file 1: Table S1. The expression of DCK in hepatocellular carcinoma versus normal tissues in the Oncomine database. Table S2. Correlation analysis between DCK and related genes and markers of immunes cells in GEPIA
Genes (15): CCL2, CCR8, CD163, CD68, CD86, CSF1R, CTLA4, FOXP3, GZMB, IL10, LAG3, MS4A4A, STAT5B, TGFB1, VSIG4
